Paper: PMC11093199
Source: Rummagene, which extracts columns of genes from supplementary tables. Genes are given as human symbols even where the study used another organism, and not in the table's order.

Column: CAS-115-1706-s001.xlsx-Table_S5-Supplementary_Table_5_Genes_which_have_KLF4_binding_motif_locally_and_have_probe_having_negative_correlation_with_active_demethylation_and_the_expression
Genes (9): PLEKHA5, GLI3, NRXN1, FRS2, JMJD1C, HELZ, SOX5, MSI2, GPRIN2

Column: CAS-115-1706-s001.xlsx-Table_S6-Supplementary_Table_6_Comparison_of_red_blue_gene_expression_by_tumor_grade_in_TCGA-LGG
Genes (90): ALMS1, ZDHHC11, CSMD3, SBF2, DIPK2B, LUZP2, KHDC1L, EBF4, SGCD, ARHGEF12, DYNC2H1, CPSF4, CRPPA, LRCH1, HLA-G, MKLN1, CDH23, SBNO2, SLC25A31, CCDC12, SIM2, CPM, FRS2, GALNT13, AKR7A3, NRXN1, MAD1L1, GPRIN2, LCN12, WDR35, SPEF2, UCN2, PLEKHA5, HELZ, ROCK2, RALY, SLC30A1, TXNRD2, ARAP2, TRIM44, ZC3H12C, IL1RAP, FHIT, THRB, ESR2, CACNA2D1, RNF112, KCTD16, PAG1, JMJD1C, RGS8, MYCBP2, TEAD1, DENND5B, PSORS1C1, OAF, PRMT1, RALGPS2, ADD3, DST, PML, LRRK1, CD247, NKAIN1, AKT3, EEF1D, PARD3B, ADAMTS10, PAFAH1B2, GLI3, VDR, BLTP1, HECW2, ASH1L, CDC25B, MSI2, IFI27, U2AF1, NALF1, SOX5, PDE3A, RAD50, TRAF4, FASLG, PEX14, FAT1, MAP9, HPCAL1, DDX11, FMN1
